Source: Rummagene, which extracts columns of genes from supplementary tables. Genes are given as human symbols even where the study used another organism, and not in the table's order.

Genes (7): ACTB IL6 MMP13 MMP3 MMP9 MT-CO2 NFKB1
Column: animals-15-01825.nxml-Table_2-Gene

Paper: PMC12249017
